Source: Rummagene, which extracts columns of genes from supplementary tables. Genes are given as human symbols even where the study used another organism, and not in the table's order.

Genes (12): AFAP1L2 ARFGAP3 ARPP19 ASAP2 GIPC1 KCTD12 LASP1 PIP5K1A RNF213 SMCHD1 USP36 ZNF575
Column: sys004162046st8.xlsx-SuppTable10-Unnamed_13; sys004162046st8.xlsx-SuppTable10-Unnamed_14

Genes (1757): A2ML1 AAK1 AASDHPPT ABCA10 ABCA5 ABCC3 ABHD12 ABHD17C ABHD3 ABHD4 ABI1 ABL2 ABLIM2 ABO ABR ABTB2 ABTB3 ACAP1 ACAP3 ACER3 ACKR2 ACOX1 ACSL3 ACSM6 ACTN1 ADAM10 ADAM17 ADAM32 ADAM8 ADAMTS14 ADAMTS15 ADAMTS17 ADAMTS6 ADAMTSL4 ADAP1 ADD3 ADGRF1 ADGRL2 ADIPOR2 ADM ADRM1 ADTRP AEBP2 AFDN AFF1 AFF4 AGPAT3 AGTRAP AHNAK2 AK1 AK3 AKAP13 AKAP19 AKIP1 ALDH1A3 ALDOA ALG1 ALG3 ALK ALOX12B ALPK1 AMBRA1 AMIGO2 ANGPTL1 ANGPTL4 ANKDD1A ANKIB1 ANKRD13B ANKRD18B ANKRD22 ANKRD28 ANKRD6 ANPEP ANTXR2 ANXA11 AOX1 AP1G1 AP2M1 AP2S1 AP4B1 AP5B1 APBB2 APH1A APOL1 APOL2 APOLD1 APPL2 APRT AREG ARF1 ARFIP1 ARHGAP10 ARHGAP22 ARHGAP25 ARHGAP29 ARHGAP30 ARHGAP42 ARHGAP5 ARHGAP8 ARHGDIA ARHGEF10L ARHGEF16 ARHGEF2 ARHGEF3 ARHGEF35 ARHGEF39 ARHGEF4 ARHGEF5 ARID3B ARID4B ARIH2 ARK2N ARL4C ARL6IP4 ARMC5 ARMC9 ARMCX2 ARMH3 ARTN ASAP3 ASB1 ASB7 ASIP ASL ATF7IP ATF7IP2 ATG13 ATG2A ATG9A ATIC ATL1 ATOSA ATP10D ATP13A4 ATP2A1 ATP2A2 ATP2B1 ATP2B4 ATP2C2 ATP5F1B ATP5F1D ATP5PD ATP6V1F ATP6V1G1 ATP8B1 ATRIP ATXN1 ATXN2 B4GALT5 BABAM1 BACH2 BANP BAP1 BARD1 BAZ1A BCKDHA BCL11A BCL2L1 BCL3 BCO2 BCOR BCORL1 BEX3 BICC1 BICRA BID BIN1 BIRC3 BKGD BLCAP BLNK BMAL1 BMAL2 BMP2 BNC1 BOC BOD1L1 BORA BRD10 BRWD1 BRWD3 BTBD9 BTN2A2 BUB3 C19orf44 C19orf53 C1GALT1 C1QBP C1QTNF1 C1orf74 C3 C4orf36 C6orf132 C8orf33 C9 C9orf78 CA2 CA9 CAB39 CAB39L CABLES1 CALCOCO2 CALM1 CALM2 CAMK1D CAPG CAPN14 CAPN3 CAPNS2 CARD10 CARD11 CARS2 CASP14 CAST CATSPERB CAV1 CBLB CBLC CBR1 CCBE1 CCDC120 CCDC146 CCDC186 CCDC71L CCDC8 CCDC88A CCDC88C CCL20 CCN1 CCN4 CCND1 CCND3 CCNE1 CCNJL CCSAP CCSER2 CCT2 CCT7 CD276 CD2AP CD302 CD99 CDC42EP1 CDC42EP4 CDC42SE2 CDCA4 CDCA7 CDCA7L CDH1 CDH23 CDH24 CDH3 CDK14 CDK4 CDK7 CDKL5 CDKN1C CDR2L CDRT4 CDS1 CDYL2 CEACAM1 CEBPD CEMIP2 CENATAC CEP128 CEP152 CEP170 CEP295NL CEP70 CEP72 CERS3 CES2 CFAP20DC CFAP96 CFLAR CGN CHD2 CHIC2 CHMP4C CHP1 CHRNB1 CHST15 CIAO1 CIMIP2A CINP CIRBP CITED4 CKB CLBA1 CLCA2 CLCF1 CLDN1 CLDN14 CLDN4 CLDN7 CLEC16A CLIC3 CLIC4 CLIP2 CLMN CLOCK CLTCL1 CNDP2 CNGA1 CNKSR3 CNOT1 CNOT12 CNOT4 CNPPD1 CNTLN COBL COBLL1 COG5 COL12A1 COL1A1 COL4A1 COL4A2 COL5A1 COL7A1 COL8A1 COMMD4 COP1 COPRS COQ8B CORO1A COXFA4L3 CPEB3 CPM CPNE4 CPNE8 CRAT CRB3 CREB1 CREB5 CREM CRPPA CRYBG2 CSNK1G1 CSTF2T CSTPP1 CTNNA1 CTNNAL1 CTNND1 CTPS1 CTSC CUTA CUX1 CUX2 CWC15 CXCL1 CXCL14 CXCL16 CXCL8 CYP1A1 CYP1B1 CYP26B1 CYP27B1 CYP2S1 CYP4F11 CYP4F22 CYP4F3 CYP7B1 CYTH1 CYTH3 D2HGDH DAAM1 DAB2IP DAG1 DAPK1 DAPP1 DBNDD2 DCAF12 DCBLD1 DCP2 DCTD DCTN2 DCTPP1 DCUN1D3 DDAH1 DDX24 DDX54 DEDD2 DENND1B DENND1C DENND2B DENND2C DENND3 DENND4C DENND5B DEPDC7 DGAT2 DGKA DGKH DHRS3 DIP2B DLG1 DLL1 DMTF1 DNAJB2 DNAJB5 DNAJC1 DNAJC5 DNMT1 DNTTIP2 DOCK1 DOP1B DPP3 DPP8 DPY19L4 DRAM1 DRAM2 DSG1 DST DTNA DTX2 DTX4 DUOXA1 DUSP10 DUSP16 DUSP4 DUSP6 DUSP7 DYNLL1 DYRK1A DYRK3 EARS2 ECT2L EDAR EDARADD EDNRA EEA1 EEF1D EEF2KMT EEPD1 EFCAB13 EFHC1 EFL1 EFNA1 EGLN3 EHF EID1 EIF2B2 EIF3I EIF4G1 EIF4G3 ELAVL2 ELF1 ELF3 ELF4 ELOVL7 ELP5 EMD EML1 EMP1 EMP3 ENC1 ENTPD3 ENTPD7 EPAS1 EPB41 EPB41L1 EPB41L4A EPB41L5 EPB42 EPC1 EPC2 EPHA4 EPHB3 EPN2 EPN3 EPS8L1 ERBB3 ERBIN ERC1 ERCC6 EREG ERF ERGIC2 ERH ERI2 ERP44 ERRFI1 ETV5 ETV6 EVA1A EXD3 EXOC6 EXOC6B EYA3 EYS F11R FA2H FABP5 FADD FAM107B FAM114A1 FAM135A FAM167A FAM171B FAM20C FAM222B FAM3C FANCF FARP1 FASN FASTK FASTKD4 FBXL18 FBXL20 FBXL7 FBXO25 FBXO34 FBXW10B FBXW11 FBXW7 FCHO2 FEM1B FERMT1 FERMT2 FGD4 FGF1 FHIP1A FHL2 FHOD1 FIBP FIG4 FILIP1L FIRRM FJX1 FLNB FLOT2 FLRT2 FLRT3 FN1 FNDC3B FNIP2 FOCAD FOXA1 FOXD1 FOXN2 FOXP1 FRK FRMD6 FRRS1 FSCN1 FYB1 FZD1 FZD10 FZD8 G2E3 GAB2 GALE GALK1 GALNT3 GALNT5 GANC GAREM1 GARIN1A GAS6 GASK1B GBP3 GBP6 GCLC GCLM GCNT2 GCNT3 GCOM1 GDA GDPD1 GFUS GHR GIT1 GJB2 GJB6 GLB1L3 GLI2 GLIS1 GLIS3 GLUD1 GNAI2 GNE GNGT1 GNPDA1 GOLPH3L GON4L GOPC GPAA1 GPBP1 GPCPD1 GPD2 GPR132 GPR156 GPR157 GPRASP3 GPRC5A GPRC5D GPX3 GRAMD2B GRB7 GRHL1 GRHL2 GRHL3 GRIA3 GRIP1 GRK2 GSAP GSDMA GSK3B GSS GSTM3 GSTM5 GSTP1 GTF2IRD1 GTPBP4 GULP1 GZF1 H2AJ H2BC12 HAS2 HAS3 HBEGF HBP1 HCAR1 HCAR2 HDAC1 HDAC9 HDGFL2 HDLBP HDX HECA HECTD1 HECTD4 HEG1 HELZ2 HERC6 HHAT HIVEP3 HMBOX1 HMBS HMGB3 HMOX2 HOMER3 HOOK1 HOPX HOXA3 HPGD HPS4 HR HRH1 HS3ST1 HS3ST2 HS3ST3A1 HS6ST1 HSD11B1 HSD17B10 HSD17B12 HSD17B2 HSDL2 HSPA12A HSPA8 HSPG2 HSPH1 HTR7 HTRA1 HTRA2 ICAM1 ICAM5 ID1 ID3 IFI27L2 IFIH1 IFNAR2 IFNAR2-IL10RB IFRD2 IFT172 IFT38 IFT57 IGF2 IGF2BP3 IGFBP3 IGFL2 IK IKBIP IKBKB IKZF2 IL17RA IL18R1 IL1B IL1R1 IL1R2 IL1RAP IL1RN IL27RA IL33 IL33R IL36G IL6ST IL7R ILRUN IMP3 IMP4 IMPA2 IMPACT IMPDH2 ING5 INPP1 INSIG2 IRAK2 IRF1 IRF2 IRF6 IRS1 ISG20 IST1 ITCH ITGA6 ITGA9 ITGB4 ITGB7 ITGB8 ITPKC ITPR1 ITSN2 IVNS1ABP JADE2 JAG1 JAG2 JMJD4 JRK JUN JUP KANK4 KATNBL1 KCNJ15 KCNMA1 KCNN4 KCP KCTD1 KCTD15 KDM2A KDM6A KDM6B KDM7A KIAA1671 KIAA1958 KIF13A KIF13B KIF18B KIF21A KIF26B KIF3C KLF12 KLF16 KLHL2 KLHL5 KLK12 KLK13 KPNA2 KPNA3 KRABD3 KRABD5 KRAS KRT1 KRT10 KRT13 KRT14 KRT15 KRT16 KRT34 KRT5 KRT6A KRT6C KRT86 KSR1 KYNU LAMA5 LAMB1 LAMTOR1 LARGE2 LARP4B LCOR LCP1 LDHB LEMD1 LFNG LGALS7B LGALS9C LHFPL2 LIG3 LIME1 LIPE LIPH LLGL2 LMNA LMNB1 LMO7 LMTK3 LPCAT2 LPIN1 LPP LRATD2 LRBA LRIG3 LRP1 LRP11 LRP1B LRP2BP LRRC20 LRRC47 LRRC49 LRRC75A LRRC8B LRRC8C LRRFIP2 LRRK1 LRRN3 LSM14B LSR LTBP2 LTBP4 LTO1 LY6D LY75 LY75-CD302 LYN LYRM1 LYST MACC1 MACF1 MACROD2 MAF MAFB MAK MAL2 MAML2 MAMLD1 MAOA MAP2 MAP2K5 MAP3K13 MAP3K8 MAP3K9 MAP4K3 MAPK10 MAPRE2 MAPRE3 MARCHF4 MARCHF5 MARK2 MARS1 MAST4 MAU2 MBP MCM2 MCM3 MCM4 MCU MDFI MDH2 MDM2 ME1 ME3 MECOM MED13 MEGF11 MEIS1 MEST METRNL METTL21A MFGE8 MFHAS1 MFNG MFSD2A MGST1 MIA2 MICAL2 MICALL2 MICU1 MIDEAS MIGA1 MINDY2 MINK1 MITF MKNK2 MLANA MLH1 MMD MN1 MNT MOB1B MOB3B MPHOSPH9 MPP7 MPRIP MRC2 MREG MROH1 MRPL16 MRPL17 MRPL27 MRPL53 MRPS12 MRTFA MRTFB MSRB3 MST1R MT1X MTFR1L MTHFD2 MTHFD2L MTIF2 MTMR1 MTMR4 MTMR8 MTR MTSS1 MTSS2 MUC16 MUC20 MVB12B MXD1 MYBPHL MYO16 MYO1B MYO1D MYO3B MYO5B MYO5C MYO6 MYRFL MYZAP N4BP1 N4BP2L2 NAAA NAALADL2 NACA NADSYN1 NAV2 NBEAL1 NCAPD3 NCEH1 NCOA2 NCOA7 NDRG1 NDUFAF3 NDUFB2 NDUFB9 NEBL NECTIN2 NEDD4 NEDD4L NEK10 NETO1 NEXN NFAT5 NFATC2 NFATC3 NFE2L3 NFKB1 NFKB2 NFKBIA NFKBIZ NFS1 NGF NHSL1 NHSL3 NIBAN1 NIBAN2 NID1 NIFK NIPAL1 NLRP1 NME1 NME7 NMT1 NOD2 NOL11 NOP56 NOS1 NPAS2 NPC1 NPEPPS NPIPB4 NPM3 NPNT NR2C2 NR2C2AP NR3C2 NR6A1 NRCAM NREP NRG1 NRG4 NRIP1 NSA2 NSRP1 NT5C2 NT5DC2 NTM NTNG1 NUAK1 NUCLEOLIN NUMB NUP50 NXN OAF OAS1 OAS3 OCLN OGFR OLR1 OMG ORAI3 ORC4 OSBPL6 OSBPL9 OSMR OTUB2 OVOL1 P3H1 PA2G4 PABIR2 PACC1 PACSIN2 PAFAH1B1 PAG1 PAICS PALD1 PALS1 PAM PARD3B PARD6B PARK7 PARP12 PARP9 PATJ PBX1 PC PCDH1 PCGF3 PCSK5 PCYOX1 PCYT1A PDCD4 PDCD6IP PDE4D PDE4DIP PDE9A PDGFA PDGFC PDHB PDLIM7 PDPN PDXK PDZD2 PEBP4 PECR PELI1 PERM1 PES1 PEX13 PEX14 PFKFB4 PFN1 PFN2 PGBD5 PHB1 PHF21A PHF7 PHF8 PHLDB1 PHLDB2 PHLDB3 PHLPP1 PI3 PIBF1 PIGQ PIK3C2A PIK3CD PIK3R1 PIP5K1A PIR PISD PITPNC1 PITPNM3 PKIB PKP1 PKP3 PLA2G4F PLAC9 PLAU PLAUR PLCXD2 PLD2 PLD5 PLEK2 PLEKHA4 PLEKHA5 PLEKHA6 PLEKHA7 PLIN2 PLOD2 PLPP1 PLS1 PMEPA1 PNKD PNMA1 PNP PNPLA8 PNPO PNRC1 PODXL POLD1 POLD2 POLR2G POLR2H POLR2M POMT2 POU2F1 POU2F2 PPARD PPARG PPFIBP2 PPM1K PPME1 PPOX PPP1CA PPP1CB PPP1R12B PPP1R15A PPP1R21 PPP1R3C PPP1R9B PPP2R2A PPP2R2B PPP4R4 PPT2 PRDM1 PRDM11 PRDX2 PRELID3B PRICKLE1 PRICKLE2 PRKAB2 PRKACA PRKAG2 PRKCH PRKCQ PRKCSH PRKG2 PRMT5 PRMT8 PRODH PROM2 PROSER2 PRPF19 PRPF8 PRPS1 PRPS2 PRR14L PRR5L PRRG4 PRSS23 PRXL2B PSD4 PSEN1 PSG4 PSMB6 PSMD13 PSMD2 PSMD7 PSMD8 PSMF1 PSPC1 PTAFR PTBP3 PTER PTGFRN PTGS2 PTHLH PTPN12 PTPRA PTPRJ PTPRZ1 PUF60 PUS10 PXN PXYLP1 PYGB QDPR QRICH2 QTRT1 RAB11FIP1 RAB15 RAB27A RAB2B RAB31 RAB38 RAB3IP RAB43 RAB6A RAB8B RABGAP1L RAC3 RAET1E RAET1G RALGAPA1 RALGAPA2 RALGPS1 RALGPS2 RANBP1 RAPGEF2 RAPGEF3 RAPGEF5 RAPGEF6 RAPSN RARRES1 RASA1 RASA3 RASGEF1B RASSF6 RASSF8 RASSF9 RAVER1 RAVER2 RB1CC1 RBBP6 RBBP8 RBFA RBFOX2 RBM42 RBM47 RBMS1 RBMS3 RBPMS RC3H1 RCAN1 RCOR1 RDH13 RECK REL RELCH REPS1 RERE RETREG3 REXO2 REXO5 RFFL RGMA RGMB RGS17 RHBDL2 RHOB RHOC RHOF RHPN2 RIC8A RICTOR RIGI RIMKLB RIN1 RIN2 RIOK2 RIOK3 RIT1 RMC1 RMND5B RND3 RNF111 RNF152 RNF167 RNF187 RNF19B RNF2 RNF207 RNF32 RNF38 ROMO1 RORA ROS1 RPH3AL RPL3 RPL36AL RPRD2 RPS6KA3 RPTN RRAD RRAGA RRM2 RRM2B RRS1 RSF1 RSKR RSRC1 RSRP1 RTKN RTKN2 RTL10 RTN4RL1 RTTN RUBCN RUNX2 S100A6 S100A8 S1PR5 SACK1C SAMD1 SAMD12 SAMD4B SAMD5 SAMD9 SARS1 SASS6 SAV1 SBNO2 SCAI SCAMP1 SCEL SCHIP1 SCMH1 SCML1 SCNN1A SCNN1B SDCBP2 SDHA SDK1 SEC13 SEC14L2 SEC24A SEMA3A SEMA3C SEMA4D SEPTIN9 SERAC1 SERINC5 SERPINB10 SERPINB2 SERPINB3 SERPINB9 SERPINE1 SERPINE2 SERPINE3 SESN3 SETBP1 SF3B2 SF3B5 SFMBT1 SFRP1 SFXN1 SGK1 SGMS1 SGPP2 SH2D5 SH3KBP1 SHOC1 SHOC2 SHROOM3 SHROOM4 SIK3 SIPA1L1 SIPA1L2 SIPA1L3 SIRPA SKAP2 SLC10A6 SLC11A2 SLC12A2 SLC12A6 SLC13A3 SLC17A5 SLC1A5 SLC20A2 SLC22A23 SLC22A3 SLC25A1 SLC25A23 SLC25A38 SLC26A2 SLC26A6 SLC27A1 SLC29A1 SLC2A12 SLC2A3 SLC30A4 SLC35A3 SLC35A5 SLC35F4 SLC35H1 SLC37A3 SLC38A5 SLC39A13 SLC41A2 SLC43A3 SLC44A2 SLC45A4 SLC46A3 SLC48A1 SLC51A SLC67A2 SLC6A9 SLC7A2 SLC7A6 SLC8A1 SLC8B1 SLC9A5 SLC9A8 SLC9C1 SLCO2A1 SLCO3A1 SLFN5 SLITRK6 SMAD2 SMAD3 SMAP1 SMARCC1 SMARCD2 SMCO2 SMG6 SMG7 SMOX SMPD4 SMURF1 SNAI2 SNAP23 SNRPD2 SNX16 SNX4 SNX6 SNX9 SORCS2 SOS1 SOWAHB SOX6 SPAG17 SPATA20 SPATS2 SPATS2L SPCS1 SPDEF SPDYA SPEG SPIDR SPOCD1 SPPL3 SPRR1A SPRR1B SPRR2D SPSB1 SPTB SQOR SRD5A1 SRGAP1 SRM SRPK2 SRPX2 SSRP1 ST14 ST3GAL2 ST3GAL3 ST3GAL5 ST6GAL1 ST6GALNAC2 STAC STAG2 STAT2 STAT4 STAU2 STEAP1 STEAP1B STEAP4 STIM1 STK24 STK38L STOML1 STOML2 STON2 STPG2 STRA6 STRBP STRIP2 STRN STRN3 STUB1 STX12 STX1A STYK1 SULF1 SULF2 SULT1A1 SULT2B1 SUMO3 SUPT3H SUSD1 SUSD6 SVIL SYDE1 SYK SYNE1 SYNJ2 SYT14 SYT8 SYTL3 SYTL4 TAB3 TACSTD2 TAGLN2 TANK TAOK1 TBC1D22A TBC1D2B TBC1D8 TBCEL TBL1XR1 TBPL1 TCEAL4 TCF4 TCF7L2 TCHP TCP11L1 TCP11L2 TEAD4 TEC TENM2 TENT2 TENT5B TESK2 TEX2 TEX264 TFDP2 TFIP11 TFPI2 TGFA TGFB2 TGFBI TGFBR1 TGM2 THBS1 THBS2 THRB THSD4 TIA1 TIAM1 TIAM2 TICAM2 TICRR TIMELESS TIMM13 TIMM50 TINAGL1 TINCR TJP1 TJP2 TK2 TLE4 TLK2 TLL1 TLR9 TM4SF1 TMCC1 TMCC3 TMED1 TMEM106A TMEM117 TMEM131L TMEM132A TMEM135 TMEM144 TMEM156 TMEM203 TMEM217 TMEM218 TMEM41A TMEM50B TMEM51 TMEM62 TMEM63C TMEM91 TMLHE TMOD3 TMPRSS4 TMTC2 TNFAIP2 TNFAIP3 TNFRSF6B TNIP1 TNPO2 TNS4 TOM1 TOM1L1 TOM1L2 TOMM40 TP53BP2 TP63 TPBG TPCN1 TPD52 TPI1 TPPP TPRG1 TRAF1 TRAF3 TRAF3IP3 TRAF5 TRAM2 TRAPPC4 TRAPPC8 TRAPPC9 TREH TRIAP1 TRIB3 TRIM25 TRIM28 TRIM29 TRIM38 TRIP12 TRIP6 TRMT10B TRPC6 TSC2 TSC22D1 TSC22D2 TSC22D3 TSHZ1 TSPAN4 TSPAN5 TSPYL1 TTC12 TTC39A TTC39B TTC6 TTC9 TTLL11 TTPAL TUBA4A TUBB TUBB3 TWF1 TWF2 TXNRD1 TYMP UAP1 UBAC2 UBALD2 UBAP1 UBB UBE2D4 UBE2E2 UBE2H UBE2R2 UBL4A UBTF UBXN11 UBXN7 UCK2 UCN2 UCP2 UGCG UGT1A1 UGT1A10 UGT1A4 UGT1A6 UGT1A7 UGT1A8 UGT1A9 UMAD1 UNC5B UNKL UPK3B UQCRC1 UROD USP31 USP43 USP49 USP53 USP6NL UTY VARS1 VAV2 VCF1 VEGFC VGLL3 VGLL4 VPS13B VPS41 VPS8 VSIR VTI1A WAC WASF2 WASL WDR24 WDR3 WDR35 WDR46 WDR59 WDR91 WDSUB1 WIPF2 WNT2B WNT5A WNT7A WWP2 XKR6 XPO1 XRRA1 XYLT1 YARS1 ZBTB20 ZBTB34 ZC3H12C ZCCHC17 ZCCHC7 ZDHHC11 ZDHHC13 ZDHHC4 ZER1 ZFAND3 ZFAND6 ZFP36L1 ZFP36L2 ZFPM2 ZFYVE27 ZFYVE9 ZHX3 ZMYM4 ZNF12 ZNF148 ZNF165 ZNF207 ZNF219 ZNF254 ZNF267 ZNF292 ZNF407 ZNF426 ZNF431 ZNF490 ZNF574 ZNF578 ZNF609 ZNF638 ZNF644 ZNF646 ZNF680 ZNF708 ZNF714 ZNF732 ZNF750 ZNF800 ZNF814 ZNF827 ZNF841 ZNRF2 ZPLD1 ZSWIM4 ZXDB
Column: sys004162046st4.xlsx-SuppTable4-Unnamed_3

Genes (1770): A2ML1 AAK1 AASDHPPT ABCA10 ABCA5 ABCC3 ABHD12 ABHD17C ABHD3 ABHD4 ABI1 ABL2 ABLIM2 ABO ABR ABTB2 ABTB3 ACAP1 ACAP3 ACER3 ACKR2 ACOX1 ACSL3 ACSM6 ACTN1 ADAM10 ADAM17 ADAM32 ADAM8 ADAMTS14 ADAMTS15 ADAMTS17 ADAMTS6 ADAMTSL4 ADAP1 ADD3 ADGRF1 ADGRL2 ADIPOR2 ADM ADRM1 ADTRP AEBP2 AFDN AFF1 AFF4 AGPAT3 AGTRAP AHNAK2 AK1 AK3 AKAP13 AKAP19 AKIP1 ALDH1A3 ALDOA ALG1 ALG3 ALK ALOX12B ALPK1 AMBRA1 AMIGO2 ANGPTL1 ANGPTL4 ANKDD1A ANKIB1 ANKRD13B ANKRD18B ANKRD22 ANKRD28 ANKRD6 ANPEP ANTXR2 ANXA11 AOX1 AP1G1 AP2M1 AP2S1 AP4B1 AP5B1 APBB2 APH1A APOL1 APOL2 APOLD1 APPL2 APRT AREG ARF1 ARFIP1 ARHGAP10 ARHGAP22 ARHGAP23 ARHGAP25 ARHGAP29 ARHGAP30 ARHGAP42 ARHGAP5 ARHGAP8 ARHGDIA ARHGEF10L ARHGEF16 ARHGEF2 ARHGEF3 ARHGEF35 ARHGEF39 ARHGEF4 ARHGEF5 ARID3B ARID4B ARIH2 ARK2N ARL4C ARL6IP4 ARMC5 ARMC9 ARMCX2 ARMH3 ARTN ASAP3 ASB1 ASB7 ASIP ASL ATF7IP ATF7IP2 ATG13 ATG2A ATG9A ATIC ATL1 ATOSA ATP10D ATP13A4 ATP2A1 ATP2A2 ATP2B1 ATP2B4 ATP2C2 ATP5F1B ATP5F1D ATP5PD ATP6V1F ATP6V1G1 ATP8B1 ATRIP ATXN1 ATXN2 B4GALT5 BABAM1 BACH2 BANP BAP1 BARD1 BAZ1A BCKDHA BCL11A BCL2L1 BCL3 BCO2 BCOR BCORL1 BEX3 BICC1 BICRA BID BIN1 BIRC3 BKGD BLCAP BLNK BMAL1 BMAL2 BMP2 BNC1 BOC BOD1L1 BORA BRD10 BRWD1 BRWD3 BTBD9 BTN2A2 BUB3 C19orf44 C19orf53 C1GALT1 C1QBP C1QTNF1 C1orf74 C3 C4orf36 C6orf132 C8orf33 C9 C9orf78 CA2 CA9 CAB39 CAB39L CABLES1 CALCOCO2 CALM1 CALM2 CAMK1D CAPG CAPN14 CAPN3 CAPNS2 CARD10 CARD11 CARS2 CASP14 CAST CATSPERB CAV1 CBLB CBLC CBR1 CCBE1 CCDC120 CCDC146 CCDC186 CCDC71L CCDC8 CCDC88A CCDC88C CCL20 CCN1 CCN4 CCND1 CCND3 CCNE1 CCNJL CCSAP CCSER2 CCT2 CCT7 CD276 CD2AP CD302 CD99 CDC42EP1 CDC42EP4 CDC42SE2 CDCA4 CDCA7 CDCA7L CDH1 CDH23 CDH24 CDH3 CDK14 CDK4 CDK7 CDKL5 CDKN1C CDR2L CDRT4 CDS1 CDYL2 CEACAM1 CEBPD CEMIP2 CENATAC CEP128 CEP152 CEP170 CEP70 CEP72 CERS3 CES2 CFAP20DC CFAP96 CFLAR CGN CHD2 CHIC2 CHMP4C CHP1 CHRNB1 CHST15 CIAO1 CIMIP2A CINP CIRBP CITED4 CKB CLBA1 CLCA2 CLCF1 CLDN1 CLDN14 CLDN4 CLDN7 CLEC16A CLIC3 CLIC4 CLIP2 CLMN CLOCK CLTCL1 CNDP2 CNGA1 CNKSR3 CNOT1 CNOT12 CNOT4 CNPPD1 CNTLN COBL COBLL1 COG5 COL12A1 COL1A1 COL4A1 COL4A2 COL5A1 COL7A1 COL8A1 COMMD4 COP1 COPRS COQ8B CORO1A COXFA4L3 CPEB3 CPM CPNE4 CPNE8 CRAT CRB3 CREB1 CREB5 CREM CRPPA CRYBG2 CSNK1G1 CSTF2T CSTPP1 CTNNA1 CTNNAL1 CTNND1 CTPS1 CTSC CUTA CUX1 CUX2 CWC15 CXCL1 CXCL14 CXCL16 CXCL8 CYP1A1 CYP1B1 CYP26B1 CYP27B1 CYP2S1 CYP4F11 CYP4F22 CYP4F3 CYP7B1 CYTH1 CYTH3 D2HGDH DAAM1 DAB2IP DAG1 DAPK1 DAPP1 DBNDD2 DCAF12 DCBLD1 DCP2 DCTD DCTN2 DCTPP1 DCUN1D3 DDAH1 DDX24 DDX54 DEDD2 DENND1B DENND1C DENND2B DENND2C DENND3 DENND4C DENND5B DEPDC7 DGAT2 DGKA DGKH DHRS3 DIP2B DLG1 DLL1 DMTF1 DNAJB2 DNAJB5 DNAJC1 DNAJC5 DNMT1 DNTTIP2 DOCK1 DOP1B DPP3 DPP8 DPY19L4 DRAM1 DRAM2 DSG1 DST DTNA DTX2 DTX4 DUOXA1 DUSP10 DUSP16 DUSP4 DUSP6 DUSP7 DYNLL1 DYRK1A DYRK3 EARS2 ECT2L EDAR EDARADD EDNRA EEA1 EEF1D EEF2KMT EEPD1 EFCAB13 EFHC1 EFNA1 EGLN3 EHF EID1 EIF2B2 EIF3I EIF4G1 EIF4G3 ELAVL2 ELF1 ELF3 ELF4 ELOVL7 ELP5 EMD EML1 EMP1 EMP3 ENC1 ENTPD3 ENTPD7 EPAS1 EPB41 EPB41L1 EPB41L4A EPB41L5 EPB42 EPC1 EPC2 EPHA4 EPHB3 EPN2 EPN3 EPPK1 EPS8L1 ERBB3 ERBIN ERC1 ERCC6 EREG ERF ERGIC2 ERH ERI2 ERP44 ERRFI1 ETV5 ETV6 EVA1A EXD3 EXOC6 EXOC6B EYA3 EYS F11R FA2H FABP5 FADD FAM107B FAM114A1 FAM135A FAM167A FAM171B FAM20C FAM222B FAM3C FANCF FARP1 FASN FASTK FASTKD4 FBXL18 FBXL20 FBXL7 FBXO25 FBXO34 FBXW10B FBXW11 FBXW7 FCHO2 FEM1B FERMT1 FERMT2 FGD4 FGF1 FHIP1A FHL2 FHOD1 FIBP FIG4 FILIP1L FIRRM FJX1 FLNB FLOT2 FLRT2 FLRT3 FN1 FNDC3B FNIP2 FOCAD FOXA1 FOXD1 FOXN2 FOXP1 FRK FRMD6 FRRS1 FSCN1 FYB1 FZD1 FZD10 FZD8 G2E3 GAB2 GALE GALK1 GALNT3 GALNT5 GANC GAREM1 GARIN1A GAS6 GASK1B GBP3 GBP6 GCLC GCLM GCNT2 GCNT3 GCOM1 GDA GDPD1 GFUS GHR GIT1 GJB2 GJB6 GLB1L3 GLI2 GLIS1 GLIS3 GLUD1 GNAI2 GNE GNGT1 GNPDA1 GOLPH3L GON4L GOPC GPAA1 GPBP1 GPCPD1 GPD2 GPR132 GPR156 GPR157 GPRASP3 GPRC5A GPRC5D GPX3 GRAMD2B GRB7 GRHL1 GRHL2 GRHL3 GRIA3 GRIP1 GRK2 GSAP GSDMA GSE1 GSK3B GSS GSTM3 GSTM5 GSTP1 GTF2IRD1 GTPBP4 GULP1 GZF1 H2AJ H2BC12 HAS2 HAS3 HBEGF HBP1 HCAR1 HCAR2 HDAC1 HDAC9 HDGFL2 HDLBP HDX HECA HECTD1 HECTD4 HEG1 HELZ2 HERC6 HHAT HIVEP3 HMBOX1 HMBS HMGB3 HMOX2 HNF1B HOMER3 HOOK1 HOPX HOXA3 HPGD HPS4 HR HRH1 HS3ST1 HS3ST2 HS3ST3A1 HS6ST1 HSD11B1 HSD17B10 HSD17B12 HSD17B2 HSDL2 HSPA12A HSPA8 HSPG2 HSPH1 HTR7 HTRA1 HTRA2 ICAM1 ICAM5 ID1 ID3 IFI27L2 IFIH1 IFNAR2 IFRD2 IFT172 IFT38 IFT57 IGF2 IGF2BP3 IGFBP3 IGFL2 IK IKBIP IKBKB IKBKE IKZF2 IL17RA IL18R1 IL1B IL1R1 IL1R2 IL1RAP IL1RN IL27RA IL33 IL33R IL36G IL6ST IL7R ILRUN IMP3 IMP4 IMPA2 IMPACT IMPDH2 ING5 INPP1 INSIG2 IRAK2 IRF1 IRF2 IRF6 IRS1 ISG20 IST1 ITCH ITGA6 ITGA9 ITGB4 ITGB7 ITGB8 ITPKC ITPR1 ITSN2 IVNS1ABP JADE2 JAG1 JAG2 JMJD4 JRK JUN JUP KANK4 KATNBL1 KCNJ15 KCNMA1 KCNN4 KCP KCTD1 KCTD15 KDM2A KDM6A KDM6B KDM7A KIAA1671 KIAA1958 KIF13A KIF13B KIF18B KIF21A KIF26B KIF3C KLF12 KLF16 KLHL2 KLHL5 KLK12 KLK13 KPNA2 KPNA3 KRABD3 KRABD5 KRAS KRT1 KRT10 KRT13 KRT14 KRT15 KRT16 KRT34 KRT5 KRT6A KRT6C KRT86 KSR1 KYNU LAMA5 LAMB1 LAMTOR1 LARGE2 LARP4B LCOR LCP1 LDHB LEMD1 LFNG LGALS7B LGALS9C LHFPL2 LIG3 LIME1 LIPE LIPH LLGL2 LMNA LMNB1 LMO7 LMTK3 LPCAT2 LPIN1 LPP LRATD2 LRBA LRIG3 LRP1 LRP11 LRP1B LRP2BP LRRC20 LRRC47 LRRC49 LRRC75A LRRC8B LRRC8C LRRFIP2 LRRK1 LRRN3 LSM14B LSR LTB4R2 LTBP2 LTBP4 LTO1 LY6D LY75 LY75-CD302 LYN LYRM1 LYST MACC1 MACF1 MACROD2 MAF MAFB MAK MAL2 MAML2 MAMLD1 MAOA MAP2 MAP2K5 MAP3K13 MAP3K8 MAP3K9 MAP4K3 MAPK10 MAPRE2 MAPRE3 MARK2 MAST4 MAU2 MBP MCM2 MCM3 MCM4 MCU MDFI MDH2 MDM2 ME1 ME3 MECOM MED13 MED6 MEGF11 MEIS1 MEST METRNL METTL21A MFGE8 MFHAS1 MFNG MFSD2A MGST1 MIA2 MICAL2 MICALL2 MICU1 MIDEAS MIGA1 MINDY2 MINK1 MITF MKNK2 MLANA MLH1 MMD MN1 MNT MOB1B MOB3B MPHOSPH9 MPP7 MPRIP MRC2 MREG MROH1 MRPL16 MRPL17 MRPL27 MRPL53 MRPS12 MRTFA MRTFB MSRB3 MST1R MT1X MTFR1L MTHFD2 MTHFD2L MTIF2 MTMR1 MTMR4 MTMR8 MTR MTSS1 MTSS2 MUC16 MUC20 MVB12B MXD1 MYBPHL MYO16 MYO1B MYO1D MYO3B MYO5B MYO5C MYO6 MYRFL MYZAP N4BP1 N4BP2L2 NAAA NAALADL2 NACA NADSYN1 NAV2 NBEAL1 NBPF15 NCAPD3 NCEH1 NCOA2 NCOA7 NDRG1 NDUFAF3 NDUFB2 NDUFB9 NEBL NECTIN2 NEDD4 NEDD4L NEK10 NETO1 NEXN NFAT5 NFATC2 NFATC3 NFE2L3 NFKB1 NFKB2 NFKBIA NFKBIZ NFS1 NGF NHSL1 NHSL3 NIBAN1 NIBAN2 NID1 NIFK NIPAL1 NLRP1 NME1 NME7 NMT1 NOD2 NOL11 NOP56 NOS1 NPAS2 NPC1 NPEPPS NPIPB4 NPM3 NPNT NR2C2 NR2C2AP NR3C2 NR6A1 NRCAM NREP NRG1 NRG4 NRIP1 NSA2 NSRP1 NT5C2 NT5DC2 NTM NTNG1 NUAK1 NUCLEOLIN NUMB NUP50 NXN OAF OAS1 OAS3 OCLN OGFR OLR1 OMG ORAI3 ORC4 OSBPL6 OSBPL9 OSMR OTUB2 OVOL1 P3H1 PA2G4 PABIR2 PACC1 PACSIN2 PAFAH1B1 PAG1 PAICS PALD1 PALS1 PAM PARD3B PARD6B PARK7 PARP12 PARP9 PATJ PBX1 PC PCDH1 PCGF3 PCSK5 PCYOX1 PCYT1A PDCD4 PDCD6IP PDE4D PDE4DIP PDE9A PDGFA PDGFC PDHB PDLIM7 PDPN PDXK PDZD2 PEBP4 PECR PELI1 PERM1 PES1 PEX13 PEX14 PFKFB4 PFN1 PFN2 PGBD3 PGBD5 PHB1 PHF21A PHF7 PHF8 PHLDB1 PHLDB2 PHLDB3 PHLPP1 PI3 PIBF1 PIGQ PIGW PIK3C2A PIK3CD PIK3R1 PIP4K2B PIP5K1A PIR PISD PITPNC1 PITPNM3 PKIB PKP1 PKP3 PLA2G4F PLAC9 PLAU PLAUR PLCXD2 PLD2 PLD5 PLEK2 PLEKHA4 PLEKHA5 PLEKHA6 PLEKHA7 PLIN2 PLOD2 PLPP1 PLS1 PMEPA1 PNKD PNMA1 PNP PNPLA8 PNPO PNRC1 PODXL POLD1 POLD2 POLR2G POLR2H POLR2M POM121C POMT2 POU2F1 POU2F2 PPARD PPARG PPFIBP2 PPM1K PPME1 PPOX PPP1CA PPP1CB PPP1R12B PPP1R15A PPP1R21 PPP1R3C PPP1R9B PPP2R2A PPP2R2B PPP4R4 PPT2 PRDM1 PRDM11 PRDX2 PRELID3B PRICKLE1 PRICKLE2 PRKAB2 PRKACA PRKAG2 PRKCH PRKCQ PRKCSH PRKG2 PRMT5 PRMT8 PRODH PROM2 PROSER2 PRPF19 PRPF8 PRPS1 PRPS2 PRR14L PRR5L PRRG4 PRSS23 PRXL2B PSD4 PSEN1 PSG4 PSMB3 PSMB6 PSMD13 PSMD2 PSMD7 PSMD8 PSMF1 PSPC1 PTAFR PTBP3 PTER PTGFRN PTGS2 PTHLH PTPN12 PTPRA PTPRJ PTPRZ1 PUF60 PUS10 PXN PXYLP1 PYGB QDPR QRICH2 QTRT1 RAB11FIP1 RAB15 RAB27A RAB2B RAB31 RAB38 RAB3IP RAB43 RAB6A RAB8B RABGAP1L RAC3 RAET1E RAET1G RALGAPA1 RALGAPA2 RALGPS1 RALGPS2 RANBP1 RAPGEF2 RAPGEF3 RAPGEF5 RAPGEF6 RAPSN RARRES1 RASA1 RASA3 RASGEF1B RASSF6 RASSF8 RASSF9 RAVER1 RAVER2 RB1CC1 RBBP6 RBBP8 RBFA RBFOX2 RBM42 RBM47 RBMS1 RBMS3 RBPMS RC3H1 RCAN1 RCOR1 RDH13 RECK REL RELCH REPS1 RERE RETREG3 REXO2 RFFL RGMA RGMB RGS17 RHBDL2 RHOB RHOC RHOF RHPN2 RIC8A RICTOR RIGI RIMKLB RIN1 RIN2 RIOK2 RIOK3 RIT1 RMC1 RMND5B RND3 RNF111 RNF152 RNF167 RNF187 RNF19B RNF2 RNF207 RNF32 RNF38 ROMO1 RORA ROS1 RPH3AL RPL3 RPL36AL RPRD2 RPS6KA3 RPSA2 RPTN RRAD RRAGA RRM2 RRM2B RRS1 RSF1 RSKR RSRC1 RSRP1 RTKN RTKN2 RTL10 RTN4RL1 RTTN RUBCN RUNX2 S100A6 S100A8 S1PR5 SACK1C SAMD1 SAMD12 SAMD4B SAMD5 SAMD9 SASS6 SAV1 SBNO2 SCAI SCAMP1 SCEL SCHIP1 SCMH1 SCML1 SCNN1A SCNN1B SDCBP2 SDHA SDK1 SEC13 SEC14L2 SEC24A SEMA3A SEMA3C SEMA4D SERAC1 SERINC5 SERPINB10 SERPINB2 SERPINB3 SERPINB9 SERPINE1 SERPINE2 SERPINE3 SESN3 SETBP1 SF3B2 SF3B5 SFMBT1 SFRP1 SFXN1 SGK1 SGMS1 SGPP2 SH2D5 SH3KBP1 SHOC1 SHOC2 SHROOM3 SHROOM4 SIK3 SIPA1L1 SIPA1L2 SIPA1L3 SIRPA SKAP2 SLC10A6 SLC11A2 SLC12A2 SLC12A6 SLC13A3 SLC17A5 SLC1A5 SLC20A2 SLC22A23 SLC22A3 SLC25A1 SLC25A23 SLC25A38 SLC25A48 SLC26A2 SLC26A6 SLC27A1 SLC29A1 SLC2A12 SLC2A3 SLC30A4 SLC30A4-AS1 SLC35A3 SLC35A5 SLC35F4 SLC35H1 SLC37A3 SLC38A5 SLC39A13 SLC41A2 SLC43A3 SLC44A2 SLC45A4 SLC46A3 SLC48A1 SLC51A SLC67A2 SLC6A9 SLC7A2 SLC7A6 SLC8A1 SLC8B1 SLC9A5 SLC9A8 SLC9C1 SLCO2A1 SLCO3A1 SLFN5 SLITRK6 SMAD2 SMAD3 SMAP1 SMARCC1 SMARCD2 SMCO2 SMG6 SMG7 SMOX SMPD4 SMURF1 SNAI2 SNAP23 SNRPD2 SNX16 SNX4 SNX6 SNX9 SOD2 SORCS2 SOS1 SOWAHB SOX6 SPAG17 SPATA20 SPATS2 SPATS2L SPCS1 SPDEF SPDYA SPEG SPIDR SPOCD1 SPPL3 SPRR1A SPRR1B SPRR2D SPSB1 SPTB SQOR SRD5A1 SRGAP1 SRM SRPK2 SRPX2 SSRP1 ST14 ST3GAL2 ST3GAL3 ST3GAL5 ST6GAL1 ST6GALNAC2 STAC STAG2 STAT2 STAT4 STAU2 STEAP1 STEAP1B STEAP4 STIM1 STK24 STK38L STOML1 STOML2 STON2 STPG2 STRA6 STRBP STRIP2 STRN STRN3 STUB1 STX12 STX1A STYK1 SULF1 SULF2 SULT1A1 SULT2B1 SUMO3 SUPT3H SUSD1 SUSD6 SVIL SYDE1 SYK SYNE1 SYNJ2 SYT14 SYT8 SYTL3 SYTL4 TAB3 TACSTD2 TADA2A TAGLN2 TANK TAOK1 TBC1D22A TBC1D2B TBC1D3 TBC1D8 TBCEL TBL1XR1 TBPL1 TCEAL4 TCF4 TCF7L2 TCHP TCP11L1 TCP11L2 TEAD4 TEC TENM2 TENT2 TENT5B TESK2 TEX2 TEX264 TFDP2 TFIP11 TFPI2 TGFA TGFB2 TGFBI TGFBR1 TGM2 THBS1 THBS2 THRB THSD4 TIA1 TIAM1 TIAM2 TICAM2 TICRR TIMELESS TIMM13 TIMM50 TINAGL1 TINCR TJP1 TJP2 TK2 TLE4 TLK2 TLL1 TLR9 TM4SF1 TMCC1 TMCC3 TMED1 TMEM106A TMEM117 TMEM131L TMEM132A TMEM135 TMEM144 TMEM156 TMEM203 TMEM217 TMEM218 TMEM41A TMEM50B TMEM51 TMEM62 TMEM63C TMEM91 TMLHE TMOD3 TMPRSS4 TMTC2 TNFAIP2 TNFAIP3 TNFRSF6B TNIP1 TNPO2 TNS4 TOM1 TOM1L1 TOM1L2 TOMM40 TP53BP2 TP63 TPBG TPCN1 TPD52 TPI1 TPPP TPRG1 TRAF1 TRAF3 TRAF3IP3 TRAF5 TRAM2 TRAPPC4 TRAPPC8 TRAPPC9 TREH TRIAP1 TRIB3 TRIM25 TRIM28 TRIM29 TRIM38 TRIP12 TRIP6 TRMT10B TRPC6 TSC2 TSC22D1 TSC22D2 TSC22D3 TSHZ1 TSPAN4 TSPAN5 TSPYL1 TTC12 TTC39A TTC39B TTC6 TTC9 TTLL11 TTPAL TUBA4A TUBB TUBB3 TUBGCP5 TWF1 TWF2 TXNRD1 TYMP UAP1 UBAC2 UBALD2 UBAP1 UBB UBE2D4 UBE2E2 UBE2H UBE2R2 UBL4A UBTF UBXN11 UBXN7 UCK2 UCN2 UCP2 UGCG UGT1A1 UGT1A10 UGT1A3 UGT1A4 UGT1A5 UGT1A6 UGT1A7 UGT1A8 UGT1A9 UMAD1 UNC5B UNKL UPK3B UQCRC1 UROD USP31 USP43 USP49 USP53 USP6NL UTY VARS1 VAV2 VCF1 VEGFC VGLL3 VGLL4 VPS13B VPS41 VPS8 VSIR VTI1A WAC WASF2 WASL WDR24 WDR3 WDR35 WDR46 WDR59 WDR91 WDSUB1 WIPF2 WNT2B WNT5A WNT7A WWP2 XKR6 XPO1 XRRA1 XYLT1 YARS1 ZBTB20 ZBTB34 ZC3H12C ZCCHC17 ZCCHC7 ZDHHC11 ZDHHC13 ZDHHC4 ZER1 ZFAND3 ZFAND6 ZFP36L1 ZFP36L2 ZFPM2 ZFYVE27 ZFYVE9 ZHX3 ZMYM4 ZNF12 ZNF148 ZNF165 ZNF207 ZNF219 ZNF254 ZNF267 ZNF292 ZNF407 ZNF426 ZNF431 ZNF490 ZNF574 ZNF578 ZNF609 ZNF638 ZNF644 ZNF646 ZNF680 ZNF708 ZNF714 ZNF732 ZNF750 ZNF800 ZNF814 ZNF827 ZNF841 ZNRF2 ZPLD1 ZSWIM4 ZXDB
Column: sys004162046st4.xlsx-SuppTable4-Unnamed_4

Genes (60): ACTG1 ALOX15B ANTXR2 ARHGAP8 ARTN ASPRV1 BCAR3 CD81 CLUH COL4A2 CRELD2 CTSH DMKN DNAJB1 EZR FN3KRP FTSJ3 GIPC1 GPRC5A HLA-A IGFBP3 KCTD12 LASP1 LCP1 LORICRIN LRP11 LYPD5 MSMO1 MTSS1 MYH14 MYSM1 MZT2A NDUFB9 OSMR PFKP PGLYRP4 PPDPF PTBP3 PTGR2 RALY RCBTB1 RNF169 RPS6KA4 RRP7A SCD5 SERPINB1 SERPINB11 SERPINB3 SERPINB5 SLC20A1 SLC2A3 SLC9A3 SLFN5 SRSF1 ST3GAL1 THBS1 ULBP2 WDR48 WDR91 ZNF621
Column: sys004162046st6.xlsx-SuppTable7-Unnamed_8

Genes (57): ACTG1 ALOX15B ANTXR2 ARHGAP8 ARTN ASPRV1 BCAR3 CD81 CLUH COL4A2 CRELD2 CTSH DMKN DNAJB1 EZR FN3KRP FTSJ3 GIPC1 GPRC5A HLA-A IGFBP3 KCTD12 LASP1 LCP1 LRP11 LYPD5 MSMO1 MTSS1 MYH14 MYSM1 MZT2A NDUFB9 OSMR PFKP PGLYRP4 PPDPF PTBP3 PTGR2 RALY RCBTB1 RNF169 RPS6KA4 RRP7A SCD5 SERPINB1 SERPINB3 SERPINB5 SLC20A1 SLC2A3 SLFN5 SRSF1 ST3GAL1 THBS1 ULBP2 WDR48 WDR91 ZNF621
Column: sys004162046st6.xlsx-SuppTable7-Unnamed_9

Genes (50): ATF1 ATF3 BACH1 BACH2 BHLHE40 CLOCK E2F1 E2F7 EGR1 EHF ELF5 ELK4 FLI1 FOXA1 FOXO1 FOXP1 GATA3 GLI3 GRHL2 IRF1 IRF2 JUND KLF4 KLF5 MAFF MAFK MEF2A MEF2C NPAS2 PAX8 PBX1 PBX3 PITX1 RARG RFX2 RFX5 RUNX1 RUNX2 SMAD3 SOX6 SP1 SPDEF STAT1 STAT4 STAT6 TCF12 TCF4 USF1 VDR ZFX
Column: sys004162046st3.xlsx-SuppTable3-Table_S3_Transcription_factor_overlap_with_Camp_et_al_binding_sites; sys004162046st3.xlsx-SuppTable3-Unnamed_1

Paper: PMC5047527
